Paper: PMC8250252 (part 2 of 9)
Gene lists read by software from the paper's tables and supplementary files (Rummagene). Names were converted to human gene symbols, whatever the organism studied; row order is not kept.

Column: PMIC-21-2000279-s005.xlsx-List_of_DAPs-Unnamed_10
Genes (1042): A1CF, ABCB7, ABCB8, ABCC3, ABCD1, ABCF2, ABCF3, ABHD16A, ABHD6, ABLIM1, ABLIM3, ACACB, ACADVL, ACAT2, ACBD3, ACO1, ACOT8, ACSL1, ACSL3, ACTB, ACTC1, ACTL6A, ACY3, ADA, ADH5, ADI1, ADK, ADPGK, ADSL, AFG3L2, AGK, AGL, AGMAT, AGPAT5, AGPS, AHCY, AIFM2, AIP, AK4, AKAP13, AKR7A3, ALAD, ALAS1, ALDH18A1, ALOX5, AMFR, ANGPTL6, ANKHD1, ANKRD28, ANP32A, ANPEP, ANXA11, ANXA7, AP2M1, AP3B1, AP3D1, AP3M1, AP4S1, APBB1IP, APEH, APMAP, APOD, APOOL, APPL2, ARAF, ARCN1, ARF4, ARFGAP2, ARFGAP3, ARFGEF2, ARFRP1, ARHGAP1, ARHGAP35, ARHGAP4, ARHGDIA, ARHGEF1, ARHGEF10L, ARHGEF12, ARHGEF16, ARHGEF7, ARIH2, ARL8A, ARL8B, ARMC10, ARMC8, AS3MT, ASCC3, ASL, ATG3, ATG5, ATL2, ATP1A1, ATP2B1, ATP2C1, ATP5F1B, ATP5MK, ATP5PD, ATP6V1A, ATP6V1B2, ATPAF1, B3GAT3, BABAM2, BAG2, BAG6, BAIAP2, BANF1, BBOX1, BCKDHA, BCKDHB, BCO2, BCS1L, BLVRB, BNIP1, C1QBP, CALCOCO2, CAMK1, CAMK2D, CAMK2G, CAP1, CAPN7, CAPRIN1, CAVIN1, CC2D1A, CC2D1B, CCDC22, CCDC47, CCDC51, CCZ1, CD63, CDC42BPB, CDH1, CDK5, CEACAM1, CELF1, CHCHD3, CHP1, CHST13, CHUK, CISD2, CLIC4, CLPX, CMPK2, CNOT1, CNOT7, CNOT9, CNP, CNPY4, COBL, COG2, COG3, COG4, COG7, COG8, COL18A1, COL1A1, COL4A2, COL6A1, COL6A2, COL6A3, COL6A6, COMTD1, COPA, COPB1, COPB2, COPE, COPG1, COPG2, COPZ1, COQ3, COQ8A, COTL1, COX11, COX20, COX5A, COX5B, COX7A2, CPD, CPM, CPN2, CPNE2, CPNE3, CPSF3, CPSF6, CPT1A, CRYL1, CRYZ, CSDE1, CSNK2A1, CSNK2B, CTH, CTNNA1, CTSB, CUX1, CYB5R1, CYC1, CYP27A1, DAP3, DARS2, DBT, DCAF7, DDX1, DDX17, DDX18, DDX19A, DDX19B, DDX39A, DDX3X, DDX5, DECR2, DEFA3, DHODH, DHRS7, DHRS7B, DHX29, DHX30, DICER1, DIS3, DKC1, DMTN, DNAAF5, DNAJA3, DNAJB1, DNAJB11, DNAJB12, DNAJB4, DNAJB9, DNAJC10, DNAJC11, DNAJC13, DNM2, DOCK7, DPP4, DPYD, DPYS, DSC2, DSG2, DSP, DTNB, DTX3L, DTYMK, DYNC1H1, DYNLL2, DYNLRB1, ECPAS, ECSIT, EEFSEC, EEPD1, EFL1, EFTUD2, EGFR, EHD4, EIF1, EIF2B2, EIF2B3, EIF2B4, EIF2B5, EIF2S1, EIF2S3, EIF3A, EIF3D, EIF3G, EIF3K, EIF4A1, EIF4G2, EIF4H, EIF5B, ELMOD2, EMC2, EMC8, EMD, EMILIN1, EML2, ENPP1, EPB41, EPB41L5, EPM2AIP1, EPS8L2, ERBIN, ERC1, ERGIC1, ERGIC2, ERLIN2, ERMP1, ESD, ETFDH, EXOC2, EXOC3, EXOC5, EXOSC6, EXOSC7, EXOSC8, F11, F8A1, FAM120A, FAM177A1, FARP1, FARP2, FARS2, FASTKD2, FASTKD4, FASTKD5, FBL, FDPS, FDX2, FECH, FGD4, FHL2, FKBP11, FKBP8, FLII, FLOT1, FLOT2, FNDC3B, FTSJ3, FUBP1, FUBP3, FXR1, FXR2, G3BP1, G3BP2, GADD45GIP1, GAK, GALE, GALM, GALNT1, GALT, GAMT, GAPVD1, GAR1, GBA1, GCC1, GCLC, GDA, GDAP2, GEMIN5, GET4, GFM2, GFPT1, GIGYF2, GIPC1, GIT1, GLG1, GLIPR2, GLO1, GLOD4, GLRX5, GMFB, GNA11, GNA13, GNAI1, GNAQ, GNE, GNG10, GNL1, GNS, GOLGA2, GOLGA3, GOLGA4, GOLGA5, GOLGB1, GOPC, GORASP1, GOT1, GPD2, GPT, GRB2, GRIPAP1, GRN, GRPEL1, GRSF1, GTPBP10, GTPBP3, GUK1, GUSB, H4C1, HAAO, HADHA, HADHB, HARS2, HAT1, HAX1, HBD, HBS1L, HDLBP, HECTD3, HGH1, HINT1, HIP1, HIP1R, HK1, HNRNPA2B1, HNRNPF, HNRNPH1, HNRNPH2, HNRNPH3, HNRNPM, HOOK1, HOOK2, HPCAL1, HPD, HS1BP3, HSCB, HSD17B7, HSP90AA1, HSPA13, HSPA14, HSPB1, HSPG2, IBA57, ICAM1, IFIT5, IFT27, IGF2R, IKBKG, IMMT, IMPACT, IMPDH2, INF2, INSR, IPO4, IPO9, ISCA2, ITGA6, ITGAV, ITIH2, ITIH3, ITSN2, JAGN1, JAK1, JUP, KCMF1, KDSR, KHK, KIAA0319L, KIAA1217, KLC4, KPNA6, KYNU, LACTB, LAMB1, LAMB2, LAMC1, LAP3, LARP4, LARP4B, LARS2, LDAH, LDHB, LEMD2, LGALS1, LGALS3, LIMD1, LIN7C, LLGL2, LMAN2L, LMF2, LMNA, LMNB1, LMNB2, LMO7, LOC102724594, LONP1, LONP2, LRPPRC, LRRC57, LRRC59, LRRFIP2, LRSAM1, LSM14A, LSS, LTA4H, LUC7L3, M6PR, MAN1A1, MAN2A1, MAN2C1, MAOA, MAOB, MAP1S, MAP2K3, MAP3K20, MAPK14, MAPK8, MAPRE3, MATR3, MBLAC2, MCCC1, MDH1, METAP1, MFF, MFN2, MICOS13, MIOS, MIPEP, MLXIPL, MLYCD, MMAA, MMP24OS, MOCS3, MOV10, MPC2, MPI, MPP1, MPRIP, MRE11, MRM3, MRPL1, MRPL15, MRPL23, MRPL28, MRPL3, MRPL37, MRPL38, MRPL39, MRPL4, MRPL40, MRPL41, MRPL44, MRPL46, MRPL49, MRPL50, MRPL57, MRPS17, MRPS18A, MRPS23, MRPS30, MTARC1, MTCH1, MTCH2, MTX1, MVP, MYBBP1A, MYCBP, MYH14, MYH9, MYL6, MYO18A, MYO1B, MYO1C, MYO1E, MYO6, MYOF, NAAA, NAMPT, NAT10, NCBP1, NCK1, NCLN, NDRG2, NDUFA13, NDUFA2, NDUFA5, NDUFA9, NDUFAF3, NDUFB10, NDUFB7, NDUFB9, NDUFS1, NDUFS2, NDUFS3, NDUFS4, NDUFS7, NDUFS8, NDUFV1, NEK9, NFIC, NFKB1, NFU1, NGEF, NHERF1, NHP2, NID1, NIF3L1, NIPSNAP2, NLRX1, NMD3, NME3, NMNAT1, NOP2, NOP56, NOP58, NSF, NSUN4, NT5DC1, NTPCR, NUDT16, NUDT19, NUDT9, NUFIP2, NUMA1, NUP107, NUP133, NUP155, NUP210, NUP214, NUP43, NUP54, NUP62, NUP93, NUP98, NXF1, OGT, OMA1, OSBPL9, OSTC, OVCA2, PABPC1, PABPC4, PAF1, PAFAH2, PAICS, PALM2AKAP2, PALM3, PAPSS2, PARP10, PARP12, PARP14, PARVA, PAXX, PC, PCBD1, PCBP2, PCYOX1, PCYT1A, PCYT2, PDCD11, PDE12, PDF, PDS5B, PDXDC1, PDZD11, PELO, PES1, PEX14, PEX19, PEX6, PFAS, PFDN6, PGAM5, PGK1, PGM1, PGM3, PHB1, PHB2, PHF5A, PI4K2A, PI4KA, PICALM, PIH1D1, PIK3R4, PIN1, PITHD1, PKP2, PLAA, PLEC, PLEKHA5, PLEKHA6, PLEKHF1, PLOD1, PLOD3, PLS3, PLXNB2, PMVK, PNKD, PNP, PNPLA6, PNPLA8, PNPO, PNPT1, POLDIP2, POLR2A, POLR2B, POLR2E, POLR2I, POR, PPA1, PPCS, PPFIA1, PPFIBP2, PPID, PPIP5K2, PPP1CA, PPP1CB, PPP2CA, PPP2R5D, PREB, PRKRA, PRMT5, PRORP, PRPF31, PRPF8, PRUNE1, PSMA1, PSMA2, PSMA4, PSPC1, PTBP3, PTGFRN, PTGIS, PTGR1, PTGR2, PTPA, PTPN1, PTPN12, PTPN23, PVR, PYGL, QDPR, QRSL1, RAB1B, RAB27A, RAB31, RAB33B, RAB3GAP1, RAB3GAP2, RAB6A, RAB6D, RAB9A, RABAC1, RAD50, RAE1, RANBP1, RANBP10, RANBP2, RANBP6, RAP2C, RARS2, RBBP7, RBM14, RBM25, RBM39, RBM4, RBM47, RBPMS, RCC1, RDX, RELA, REPS2, RETSAT, RFC3, RFC5, RGN, RHOT1, RIPK1, RMC1, RMDN3, RNF213, RNF31, RNPEP, RP2, RPL10A, RPL11, RPL12, RPL13, RPL13A, RPL14, RPL18A, RPL23, RPL24, RPL36, RPL38, RPL4, RPL5, RPL7, RPLP0, RPLP2, RPS12, RPS13, RPS15A, RPS16, RPS2, RPS20, RPS21, RPS24, RPS4X, RPS5, RPS6KA3, RPS9, RPSA, RPTOR, RRAGA, RRAGC, RTKN, RTN4IP1, RUFY1, RUVBL1, RUVBL2, SACK1H, SAFB2, SAMM50, SARS2, SCFD2, SCRIB, SCRN2, SCYL1, SDC1, SDCBP, SDF2, SDHA, SDHB, SEC13, SEC14L2, SEC16A, SEC16B, SEC22B, SEC23A, SEC23IP, SEC24A, SEC24B, SEC24C, SEC24D, SEC31A, SELENOI, SELENOO, SEPTIN9, SERPINH1, SET, SF3B1, SF3B3, SFXN1, SFXN3, SHFL, SHROOM1, SIRPA, SIRT2, SKIC3, SKIC8, SLC12A7, SLC13A5, SLC25A11, SLC25A13, SLC25A15, SLC25A18, SLC25A24, SLC25A4, SLC25A44, SLC30A9, SLC35B2, SLC35E1, SLC39A14, SLC3A2, SLC44A1, SLC4A1AP, SLCO1B1, SLIRP, SMAD2, SMC3, SMU1, SNAP29, SNRPD3, SNRPE, SNTB1, SNTB2, SNU13, SNX1, SNX17, SNX18, SNX27, SNX33, SNX4, SNX9, SON, SORBS1, SORBS2, SPARC, SPG21, SPG7, SQOR, SRCIN1, SRI, SRPRB, SRSF9, SSB, SSR1, SSRP1, STAMBP, STAT3, STAT6, STEAP4, STK38, STK4, STOML2, STRIP1, STRN, STRN3, STRN4, STX10, STX12, STX16, STX17, STX18, STX4, STX5, STX7, STXBP3, SUCLA2, SULT1A4, SUN2, SUPT16H, SUPV3L1, SURF1, SYAP1, SYMPK, SYTL4, TAB1, TACC1, TALDO1, TAOK3, TAX1BP3, TBC1D10A, TBC1D15, TBC1D4, TBC1D9B, TBK1, TBXAS1, TCAF1, TEFM, TFAM, TFB1M, TFB2M, TFCP2, TGM2, THEMIS2, TIMM10, TIMM13, TIMM23, TIMM29, TIMM50, TIMM8A, TIMM9, TINAGL1, TJP2, TJP3, TM9SF1, TM9SF2, TM9SF3, TM9SF4, TMBIM6, TMCO1, TMED1, TMED10, TMED5, TMED9, TMEM11, TMEM126A, TMEM177, TMF1, TMOD1, TMOD3, TMSB4X, TMTC3, TMX1, TMX3, TNFAIP2, TNPO1, TNS2, TOM1, TOMM40, TOMM6, TOP1, TOP2B, TOR1A, TOR1AIP1, TOR1B, TPM4, TPRG1L, TRADD, TRAPPC11, TRAPPC6B, TRAPPC8, TRIM25, TRIM26, TRIM4, TRIM47, TRIP11, TRMT112, TSFM, TSG101, TSLIG3A, TTC38, TTLL12, TUBA1B, TUBB, TUBB2A, TUBB4B, TUBG1, UAP1, UBAP2L, UBE2J1, UBE2V2, UBE4A, UBL4A, UBQLN4, UBR4, UBTF, UFL1, UGT1A6, UGT2B17, UNG, UPF1, UQCRB, UQCRC1, UQCRC2, UROC1, USP10, USP9X, UTRN, VARS2, VDAC1, VDAC2, VDAC3, VPS16, VPS26A, VPS26C, VPS28, VPS37A, VPS45, VPS4B, VPS51, VPS52, VSIG4, VWA1, VWA8, WARS2, WASHC4, WASHC5, WDR11, WDR13, WDR18, WDR37, WDR45, WDR5, WDR55, XDH, XPC, XPNPEP1, XRCC6, YME1L1, YTHDF2, YWHAB, ZC3HAV1, ZFR

Column: PMIC-21-2000279-s005.xlsx-List_of_DAPs-Unnamed_11
Genes (1778): A2M, AAAS, AAK1, AARSD1, ABAT, ABCB10, ABCB6, ABCB7, ABCC3, ABCF2, ABCF3, ABHD11, ABHD17A, ABHD17B, ABI1, ABI3, ABRACL, ACAT2, ACOT13, ACOX3, ACSBG1, ACSL1, ACTB, ACTBL2, ACTG1, ACTR1A, ACY1, ADAM15, ADAM17, ADAM8, ADAM9, ADAMDEC1, ADCY6, ADD2, ADGRE3, ADGRG1, ADGRG3, ADGRG5, ADRA2A, AGA, AGPAT2, AGTPBP1, AHNAK, AHSG, AHSP, AK1, AK3, AKAP11, AKAP8, AKAP9, AKR1B1, AKR1C1, AKR7A2, AKT1, AKT3, ALAD, ALDH1B1, ALDH3A2, ALDOA, ALKBH5, ALOX12, ALOX15, ALOX5, ALOX5AP, ALPL, ALYREF, AMPD3, ANAPC1, ANAPC4, ANK1, ANP32E, ANTXR2, ANXA11, ANXA2, AP1M1, AP1S1, APOA1, APOA2, APOA4, APOBEC3F, APOBR, APOC2, APOC3, APOF, APOH, APOL2, APOL3, APRT, APTX, AQP1, ARAP3, ARF1, ARF5, ARF6, ARG1, ARGLU1, ARHGAP1, ARHGAP10, ARHGAP18, ARHGAP27, ARHGAP5, ARHGAP6, ARHGEF7, ARID1B, ARID3A, ARIH2, ARL1, ARL2BP, ARL5A, ARL6IP1, ARL6IP5, ARL6IP6, ARL8A, ARL8B, ARLN, ARMH3, ARPC3, ARPC5L, ARR3, ARRB1, ARSB, ASF1A, ASH1L, ASNS, ASPSCR1, ATAD1, ATAT1, ATF7IP, ATF7IP2, ATG2B, ATIC, ATM, ATOSA, ATP5F1B, ATP5F1C, ATP6AP2, ATP6V0A2, ATP6V0D1, ATP6V0D2, ATP6V1H, ATP8B4, AUP1, AVL9, AZU1, BACC1, BASP1, BCAM, BCAS2, BCCIP, BCKDK, BCL11B, BCL2, BCL2L1, BCLAF1, BDH2, BDNF, BEND5, BIN1, BIN2, BLMH, BLOC1S3, BLVRA, BLVRB, BMX, BNIP2, BOD1L1, BORCS5, BPGM, BPI, BRCC3, BRD3, BRD4, BRD7, BRF1, BRI3BP, BRPF1, BST1, BTAF1, BTD, BTK, BTN3A1, BTN3A3, BUD13, C11orf58, C19orf33, C1QBP, C1R, C1orf116, C3, C4A, C4BPB, C8A, C9orf40, C9orf78, CA1, CA13, CA2, CA3, CA4, CACNA2D3, CALML5, CAMK1D, CAMK2D, CAMK4, CAMKK2, CAMP, CANX, CAPN1, CAPZA2, CARD11, CARHSP1, CARMIL1, CARMIL2, CASC3, CAT, CAVIN2, CCDC12, CCDC171, CCDC43, CCDC69, CCDC90B, CCDC92, CCDC9B, CCL5, CCNDBP1, CCNK, CCPG1, CCZ1, CD109, CD163, CD177, CD2, CD200R1, CD226, CD247, CD36, CD37, CD3E, CD3G, CD4, CD5, CD55, CD59, CD63, CD69, CD7, CD74, CD79A, CD84, CD8A, CD8B, CD9, CD93, CDAN1, CDC40, CDC42, CDC42SE2, CDC50A, CDK17, CDKN1A, CDKN1B, CEACAM1, CEACAM3, CEACAM8, CEBPE, CEBPZ, CELF2, CENPC, CENPE, CENPF, CENPU, CEP131, CEP250, CEP350, CEP97, CERS2, CERS4, CERT1, CFAP20, CFB, CFL1, CFL2, CFP, CGAS, CGGBP1, CHAC2, CHCHD5, CHCHD7, CHI3L1, CHMP3, CHMP7, CHTOP, CIP2A, CIRBP, CISD1, CKB, CLC, CLDN3, CLDN5, CLEC12A, CLEC4D, CLEC4E, CLEC5A, CLIC2, CLIC4, CLIC6, CLNS1A, CLPTM1L, CLPX, CLTC, CLU, CMAS, CMPK2, CMTM5, CMTM7, CNDP2, CNIH4, CNRIP1, CNST, CNTRL, COBLL1, COG2, COMMD4, COMMD5, COPE, COPS7B, COQ9, CORO1B, CORO1C, COX5A, COX6A1, COX7A2L, COX7C, CP, CPEB3, CPLANE1, CPNE1, CPNE3, CPOX, CPSF6, CR1, CRACR2A, CRADD, CREBBP, CREG1, CRELD2, CRIP1, CRISPLD2, CRKL, CRP, CSF2RA, CSNK1G1, CSTA, CSTB, CTAG1B, CTAGE6, CTBS, CTNNBL1, CTSA, CTSG, CTTN, CUX1, CUZD1, CWC15, CXCR1, CXCR4, CXXC1, CXorf38, CYB561D2, CYB5R3, CYBC1, CYCS, CYFIP1, CYP2S1, CYP4F3, CYTH4, CYTIP, DAAM1, DAB2, DAD1, DAXX, DBN1, DBT, DCAF11, DCAF8, DCPS, DCTD, DCTN4, DCTN5, DCTN6, DCTPP1, DCUN1D1, DDAH1, DDI2, DDOST, DDX18, DDX23, DDX50, DDX55, DDX59, DEFA1, DEFA3, DEGS1, DENND2D, DENND3, DERL2, DERPC, DGKA, DHCR7, DHFR, DHRS7, DHX38, DIABLO, DIAPH2, DIDO1, DIMT1, DIP2B, DKC1, DMAP1, DMTN, DNAH2, DNAJA4, DNAJB4, DNAJB6, DNAJC3, DNASE2, DNM1, DNM1L, DNPH1, DNTTIP2, DOCK10, DOK2, DOP1B, DPF2, DPP4, DPP8, DPY19L1, DPY30, DPYSL2, DR1, DRAP1, DSN1, DST, DSTN, DUSP19, DUSP22, DUT, DYNLRB1, DYNLT1, DYSF, EBNA1BP2, ECHS1, EDEM3, EED, EEF1A1, EEF1B2, EFNB1, EGF, EGLN1, EHD3, EIF1, EIF1B, EIF2AK2, EIF2B4, EIF3D, EIF4A2, EIF4ENIF1, ELAVL1, ELOVL1, ELP6, EMC4, EMP3, ENDOD1, ENGASE, ENO2, ENO3, ENOPH1, ENTPD1, EPB41L2, EPB42, EPDR1, EPHX1, EPHX2, EPM2AIP1, EPSTI1, ERBIN, ERCC3, ERCC4, ERG28, ERI1, ERLIN1, ESD, ESYT2, ETF1, ETV6, EVL, EXOC3L4, EXOC6, EXOSC2, EXOSC3, EXOSC9, EXTL3, EZH2, F13A1, F13B, FAH, FAM111A, FAM177A1, FAM20B, FAM234A, FANCI, FARSB, FBLL1, FBLN5, FBP1, FBXO22, FBXO38, FBXO41, FBXO7, FCAR, FCGR1A, FCGR3A, FCGR3B, FCHO1, FDFT1, FDX1, FERMT2, FERMT3, FERRY3, FEZ2, FGD2, FHIP2B, FHL3, FHOD1, FIBIN, FIP1L1, FIS1, FKBP11, FKBP1A, FKBP2, FKBP8, FLNA, FLNC, FMR1, FNTB, FOXP1, FPR1, FPR2, FRMD4B, FUCA1, FUS, FXN, FYN, GAB1, GABARAPL2, GABPB1, GALK2, GALNS, GALNT10, GAMT, GAS2L1, GAS7, GATAD2B, GATM, GBE1, GBP1, GBP5, GCA, GCLC, GCSAML, GCSH, GDAP2, GDI1, GEMIN4, GFM2, GGA1, GGH, GIGYF1, GIMAP1, GIMAP2, GIMAP4, GIMAP5, GIMAP6, GIMAP7, GINS2, GLRX3, GLUL, GM2A, GMEB1, GMFB, GMFG, GNA13, GNAQ, GNAZ, GNB5, GNG10, GNG5, GNG7, GNS, GOLGA1, GOLT1B, GP1BA, GP1BB, GP5, GP6, GPAA1, GPALPP1, GPAT3, GPAT4, GPATCH8, GPI, GPRIN3, GPSM3, GRAP, GRN, GSK3B, GSPT1, GSTM3, GSTP1, GTF2B, GTF2E1, GTF2F1, GTF2H1, GTF3C2, GTPBP1, GTPBP4, GUCY1B1, GUSB, GZMB, GZMH, GZMK, GZMM, H2AC21, H2AX, H2AZ2, H2BC13, H2BC21, H3C14, H4C9, H6PD, HABP2, HADHA, HAGH, HAT1, HAUS1, HAX1, HBA1, HBB, HBD, HBE1, HBG1, HBM, HBZ, HCLS1, HDAC1, HDAC2, HDAC3, HDAC4, HDDC3, HDGFL2, HDHD2, HDHD3, HEATR1, HEATR5B, HECTD1, HECTD4, HELZ2, HIGD2A, HINT2, HINT3, HIP1, HIP1R, HK1, HK2, HK3, HLA-A, HLA-B, HLA-C, HLA-DOB, HLA-DQA1, HLA-DRA, HLA-DRB1, HM13, HMBS, HMGB2, HMGN4, HMGN5, HMOX1, HNRNPA0, HNRNPAB, HNRNPC, HNRNPD, HNRNPDL, HNRNPH1, HNRNPU, HOPX, HP1BP3, HPR, HPRT1, HPS5, HRG, HSD17B12, HSD17B4, HSD3B7, HSPA13, HSPA14, HSPA4L, HSPA6, HVCN1, IBA57, ICAM1, IDH2, IDH3B, IDI1, IDS, IER3IP1, IFI44, IFIT1, IFIT5, IFITM1, IFNAR2, IFT25, IGF2BP2, IGF2R, IGFLR1, IGSF6, IKBKB, IKZF1, IL16, IL18, IL1R2, IL4I1, ILK, ILKAP, IMPA1, IMPA2, IMPDH1, INF2, INPP4A, INPP5A, INTS12, INTS5, INTS7, IPCEF1, IPO8, IRAG1, IRF2, IRF2BP1, IRF2BP2, ISG20, ISOC1, ISYNA1, ITGA2B, ITGA6, ITGAL, ITGB7, ITIH1, ITIH2, ITIH4, ITM2B, ITPA, ITPK1, IVD, JAK2, JMJD6, JPT1, JUNB, KALRN, KAT5, KATNA1, KATNAL1, KATNAL2, KBTBD11, KCMF1, KCTD9, KDM2A, KDM3B, KDM5C, KEAP1, KGD4, KHDC4, KIAA0513, KIAA0586, KIAA1143, KIDINS220, KIF15, KIF1B, KIF26B, KLHDC4, KLHL34, KMT2D, KMT5C, KNG1, KXD1, LACTB2, LAGE3, LAMB1, LAMP1, LAMP2, LAMTOR2, LAP3, LAT, LBP, LCK, LCN2, LDLR, LDLRAP1, LEF1, LEMD3, LGALSL, LGMN, LILRA2, LILRA5, LIMD2, LIN7C, LLGL1, LMAN2, LMNA, LNPK, LOC102725035, LOXL3, LPCAT1, LPCAT3, LRCH1, LRG1, LRMDA, LRP1B, LRPAP1, LRRC25, LRRFIP2, LRRK2, LSM1, LSM12, LSM3, LSM5, LSM8, LTA4H, LTB4R, LUC7L3, LUM, LY6G6F, LYN, LYPLA2, LYSMD2, LZIC, LZTFL1, MAD1L1, MAN1A2, MAN1B1, MAN2C1, MANBA, MANF, MAP1A, MAP3K1, MAP3K6, MAP3K7, MAP4K4, MAP7D1, MAPK13, MAPK9, MAPKAP1, MAPKAPK2, MARCKS, MARCKSL1, MARS2, MAVS, MBD4, MBP, MCM6, MCMBP, MCU, MDC1, MDN1, MECP2, MED12, MED14, MED4, METTL15, METTL21A, MFF, MFN1, MFSD2B, MGAM, MGAT4B, MGAT5, MGLL, MIB1, MICOS13, MICU2, MIER1, MIF, MIMS1, MITD1, MIX23, MKI67, MKNK1, MLKL, MMAA, MMGT1, MMP24OS, MMP25, MMP8, MMP9, MMRN1, MOB1B, MORC3, MOSPD2, MPHOSPH10, MPIG6B, MPL, MPO, MPP1, MPP7, MRPL12, MRPL19, MRPL24, MRPL28, MRPL3, MRPL37, MRPL50, MRPL53, MRPL58, MRPS10, MRPS23, MRPS28, MRPS7, MRRF, MSL1, MSL3, MT-ATP6, MT-CO2, MT-ND1, MTA1, MTCH1, MTF2, MTFP1, MTHFD1, MTMR10, MTMR12, MTMR9, MTURN, MX2, MYADM, MYBBP1A, MYH10, MYL4, MYL6, MYLK, MYO1A, MZB1, MZT2A, NAA25, NAA35, NAA40, NAAA, NACA, NAMPT, NAP1L1, NAP1L4, NARS2, NASP, NAXE, NCALD, NCAPG, NCAPH, NCDN, NCF2, NCF4, NCK2, NCOA5, NCOA7, NCOR2, NDC80, NDRG3, NDUFA13, NDUFA6, NDUFA7, NDUFA8, NDUFAB1, NDUFAF2, NDUFB1, NDUFB10, NDUFB3, NDUFS3, NDUFS4, NDUFS8, NDUFV3, NELFB, NELFE, NEURL2, NEXN, NFATC2IP, NFKB2, NFKBIE, NFRKB, NFX1, NFYB, NHLRC2, NID1, NID2, NIFK, NIPBL, NIPSNAP1, NIPSNAP3A, NKRF, NLRC4, NLRP1, NLRX1, NME7, NMNAT1, NOAZFP, NOC2L, NOL11, NOP58, NOP9, NOSIP, NPC2, NPM1, NQO2, NRAP, NRAS, NRGN, NSL1, NSMCE3, NSUN5, NT5C, NT5C2, NTAN1, NTMT1, NUCLEOLIN, NUDT2, NUFIP2, NUMBL, NUP35, NUP43, OAS2, OAS3, OCIAD2, OGFR, OLA1, OLFM4, OLFML2A, OLR1, OMA1, ORAI2, ORM2, ORMDL1, OSBPL10, OSBPL2, OSBPL9, OTULINL, OVCA2, OXA1L, PACC1, PADI2, PALM2AKAP2, PANK2, PANX1, PARP1, PARP10, PARP12, PARP16, PARVB, PBXIP1, PC, PCBD1, PCMTD1, PCNA, PCNP, PCSK6, PDCD11, PDCD4, PDE5A, PDGFB, PDGFC, PDGFD, PDIA5, PDK2, PDLIM1, PDLIM2, PDLIM5, PDXP, PEA15, PEAK3, PEBP1, PECAM1, PECR, PEX3, PF4, PF4V1, PFDN5, PFKFB2, PFKP, PGAM4, PGD, PGK2, PGLYRP2, PGM3, PGS1, PHF1, PHF10, PHF14, PHF6, PHKA2, PHPT1, PIGK, PIGN, PIK3CA, PITPNC1, PKHD1L1, PKLR, PKM, PKP2, PLAUR, PLBD1, PLCL1, PLD1, PLEK, PLEKHA1, PLEKHF1, PLEKHM2, PLOD1, PLS3, PLSCR1, PLTP, PLXNA4, PLXNC1, PM20D2, PMPCA, PNN, PNPO, POLB, POLDIP3, POLE3, POLR2C, POLR2E, POLR3A, POLR3E, POM121C, PON1, POR, POTEF, PPAT, PPBP, PPCDC, PPFIA1, PPHLN1, PPIF, PPIL2, PPM1M, PPP1CB, PPP1CC, PPP1R10, PPP1R11, PPP1R14B, PPP1R3E, PPP2CA, PPP2R1B, PPP2R5E, PPP3CC, PPP3R1, PPWD1, PRAF2, PRAM1, PRDX2, PRDX6, PREB, PRF1, PRG3, PRKAB1, PRKACA, PRKAR1A, PRKAR1B, PRKCQ, PRKG1, PRMT3, PRP4K, PRPF19, PRPF3, PRPS1, PRR5L, PRRC2A, PRTN3, PRUNE1, PRXL2A, PSAP, PSAT1, PSIP1, PSMA5, PSMA6, PSMA7, PSMB3, PSMB5, PSMC6, PSMD7, PSMG1, PSMG3, PSMG4, PSPH, PTBP1, PTBP3, PTGR1, PTGR2, PTMS, PTP4A2, PTP4A3, PTPMT1, PTPN2, PTPN4, PTPRA, PTPRCAP, PTPRE, PTRH2, PTX3, PUM1, PURA, PURB, PWP2, PYGB, PYHIN1, PYM1, PZP, QPCT, QRICH2, QSOX1, QTMAN, RAB1A, RAB24, RAB26, RAB29, RAB31, RAB33B, RAB34, RAB37, RAB39A, RAB3A, RAB3D, RAB43, RAB44, RAB4B, RAB5A, RAB5B, RAB5C, RAB6A, RAB6B, RAB6D, RAB7A, RAB9A, RABIF, RAC1, RAD9A, RALB, RALGAPA1, RALY, RANBP6, RANBP9, RANGAP1, RAP1B, RAP1GAP2, RAP2B, RAPGEF2, RAPGEF6, RARRES2, RASA3, RASGRP2, RASGRP4, RASSF1, RBBP6, RBCK1, RBFOX1, RBL2, RBM12, RBM15, RBM22, RBM24, RBM26, RBM3, RBM6, RBMX, RBMXL1, RBP4, RBP7, RBPMS2, RCL1, RCSD1, RDH14, RECQL, REL, RER1, RETN, RETREG2, RFC1, RFC4, RFLNB, RFT1, RGCC, RGPD3, RGS10, RHAG, RHBDF2, RHD, RHEB, RHOC, RHOF, RIGI, RIPOR1, RIT1, RNASEH2B, RNF11, RNF113A, RNF114, RNF123, RNF126, RNF14, RNF20, RNF31, RNGTT, RNPEP, RPA3, RPF2, RPIA, RPL10, RPL18A, RPL19, RPL21, RPL23, RPL26L1, RPL28, RPL32, RPL35A, RPL36AL, RPL5, RPLP1, RPRD2, RPS11, RPS12, RPS14, RPS15, RPS16, RPS23, RPS25, RPS26, RPS27, RPS4X, RPS6KA3, RPTOR, RRAS2, RRM1, RRP1B, RSBN1L, RSL1D1, RSRC1, RTCA, RTF1, RTN2, RTN3, RTN4, RTN4IP1, RUNX3, S100A11, S100A9, S100B, S100P, SAA4, SAFB2, SAMSN1, SAR1A, SARM1, SARNP, SARS2, SATB1, SCAF11, SCAF4, SCAMP4, SCCPDH, SCFD1, SCRN3, SDAD1, SDC4, SEC14L4, SEC22B, SEC63, SELENBP1, SELENOH, SELENOT, SEMA4A, SEPTIN1, SEPTIN2, SEPTIN5, SEPTIN6, SEPTIN8, SERBP1, SERPINA5, SERPINB1, SERPINB10, SERPINB6, SERPINB9, SERPINC1, SERPIND1, SERPINE1, SERPINE2, SERPINF2, SETD1A, SETMAR, SF3A3, SF3B6, SFN, SFPQ, SFT2D1, SGSH, SGTA, SH2D1A, SH3BGRL2, SH3BGRL3, SH3BP1, SH3KBP1, SIGLEC14, SIGLEC5, SIKE1, SIRPA, SIRT1, SIRT3, SKAP1, SKAP2, SLA2, SLAMF6, SLC14A1, SLC15A4, SLC16A3, SLC17A5, SLC1A5, SLC25A10, SLC25A15, SLC25A5, SLC25A6, SLC26A6, SLC27A1, SLC27A2, SLC2A1, SLC2A5, SLC30A7, SLC35A1, SLC35A2, SLC35A5, SLC35F6, SLC38A10, SLC39A11, SLC44A2, SLC45A1, SLC4A1, SLC4A1AP, SLC7A1, SLC7A5, SLC9A9, SLC9D1, SLFN11, SLFN5, SLPI, SLTM, SMAP2, SMARCA2, SMARCAD1, SMARCD1, SMARCE1, SMC2, SMC4, SMG1, SMG8, SNCA, SNRNP27, SNRPA, SNRPC, SNRPD1, SNRPN, SNU13, SNUPN, SNW1, SNX15, SNX3, SOAT1, SORL1, SOS1, SOWAHD, SP1, SP100, SPAG1, SPAG7, SPARC, SPCS1, SPCS2, SPG11, SPG21, SPI1, SPR, SPTA1, SPTB, SPTBN4, SPTLC2, SQSTM1, SRA1, SRBD1, SRC, SRP19, SRPK1, SRRM1, SRRM2, SRSF2, SRSF5, SSBP1, SSBP3, SSBP4, ST13, ST6GAL1, STAM, STAT1, STAT5A, STAU1, STK17B, STK39, STMN1, STMN2, STOM, STT3A, STT3B, STX11, STX16, STX3, STXBP1, STXBP2, STYX, SUCLG2, SUCNR1, SUDS3, SUGP1, SULT1A1, SULT1B1, SUMF1, SUMO2, SUMO3, SURF4, SVEP1, SYK, SYMPK, SYNE3, SYNGR1, SYTL2, SYTL4, SYVN1, TAF10, TAF15, TAGLN2, TALDO1, TARS3, TASOR, TBC1D17, TBC1D2, TBCK, TBX21, TC2N, TCEAL5, TCIRG1, TCL1A, TCN1, TCOF1, TCP11L1, TDP1, TDRD7, TEFM, TES, TF, TFG, TFRC, TGFB1, TGFBRAP1, TGM2, THG1L, THOC2, THOC7, THRAP3, THUMPD1, THYN1, TIMM17B, TIMP2, TIPE2, TJP2, TLE3, TLE5, TLN1, TLR8, TM9SF1, TMA16, TMA7, TMCC2, TMCO1, TMED2, TMED8, TMEM167A, TMEM167B, TMEM175, TMEM179B, TMEM214, TMEM256, TMEM41A, TMEM50B, TMEM63A, TMEM87A, TMOD1, TMPO, TMUB2, TMX3, TMX4, TNFRSF10C, TNIP1, TNRC6B, TNS1, TNS3, TOGARAM2, TOM1L2, TOMM20, TOP2A, TOR1B, TPD52, TPM2, TPR, TPRKB, TPST2, TPT1, TRA2A, TRA2B, TRABD, TRAF3IP3, TRAF7, TRAPPC1, TRAPPC14, TRAPPC2, TRAPPC4, TREM1, TREML1, TREX1, TRIM23, TRIM33, TRIM38, TRIP13, TRIR, TRMT61A, TRPC6, TSC1, TSLIG1, TSPAN14, TSPAN33, TSPAN9, TSPO, TST, TTC39B, TTC7B, TTR, TTYH3, TUBA1C, TUBA4A, TUBA8, TUBB, TUBB1, TUBB4B, TUBB8, TUBG1, TWF1, TXLNA, TXNDC12, TXNDC5, TXNL4A, TXNL4B, TYMP, TYROBP, U2AF2, UBA52, UBA7, UBAC2, UBASH3B, UBE2D1, UBE2D3, UBE2F, UBE2H, UBE2K, UBE2L3, UBE2V1, UBE3B, UBR5, UBR7, UBXN1, UBXN4, UBXN7, UEVLD, UFM1, UGGT1, UIMC1, UNC13D, UQCRQ, URB2, URM1, UROS, USF1, USH1C, USP19, USP3, USP39, UTP15, UTP20, UTP3, UTS2, UTY, UXS1, VAMP8, VAPB, VASP, VCL, VDAC1, VDAC2, VDAC3, VIL1, VMA21, VNN1, VPS13D, VPS25, VPS26B, VPS4A, VSTM1, VWA3B, VWF, WAC, WASF2, WASF3, WBP11, WDFY2, WDFY3, WDR26, WDR48, WIPI1, WIPI2, WNK2, XAF1, XPC, XPO6, XRCC1, XRCC4, YIF1A, YIF1B, YIPF5, YLPM1, YTHDF1, YTHDF2, YWHAE, YWHAG, YWHAH, YY1, ZC3H11A, ZC3H12D, ZC3H13, ZC3H18, ZC3H4, ZDHHC13, ZDHHC20, ZFAND2B, ZFP2, ZFYVE1, ZFYVE16, ZFYVE21, ZFYVE26, ZMAT2, ZMPSTE24, ZMYND8, ZNF148, ZNF177, ZNF24, ZNF318, ZNF326, ZRANB2, ZSWIM8, ZYX

Column: PMIC-21-2000279-s005.xlsx-List_of_DAPs-Unnamed_12
Genes (80): ACO1, AFM, AKR1C4, ALDH7A1, ALDOC, AMY1A, APOB, APOL1, ASPN, ATIC, BASP1, BCAM, BCHE, BST1, C8G, CA2, CALR, CCS, CD163, CD48, CLEC11A, COL12A1, CP, CPS1, CSF1, CTSD, ENTPD5, EPS15L1, F9, FAM20C, FCGR3A, FCMR, FCRL5, FLNA, FTH1, GSTO1, HMCN2, HPR, HSPA5, HSPA8, HSPH1, IDS, IGFBP3, IQGAP2, ISOC2, ITIH1, ITIH4, KDR, LBP, LDHB, LGALS3BP, LIPG, LRP1, LSAMP, MAN2A2, MAP4, MAT2B, MYOM3, NRP2, ORM1, PCMT1, PCSK1N, PDE4DIP, PDIA3, PGAM1, PIGR, PREP, PROZ, PSMA3, SCLY, SEMA3A, SEMA3F, SERPINA1, SERPINA3, SERPINB10, SERPING1, SIRPB1, SRC, TTN, VWF

Column: PMIC-21-2000279-s005.xlsx-List_of_DAPs-Unnamed_13
Genes (75): ACAT2, ACTC1, ADD1, AHSG, ALDH1A1, ALDOA, APEH, APOB, ARF1, AUTS2, BPGM, C3, C9, CAPN1, CAPNS1, CAST, CDC42, CFL1, DCUN1D1, DDB1, DEFA1, EEF1A1, ESD, F2, FGA, FLOT1, FN1, GET3, HBZ, HEBP1, HPRT1, HSPB1, IPO7, LAMA2, LDHB, MYH9, MYL6, NME2, NSFL1C, PDE1C, PRDX1, PRDX6, PRRC2B, PSMA1, PSMA2, PSMA4, PSMA6, PSMB1, PSMB2, PSMB3, PSMB4, PSME2, RAN, RBP4, RHCE, RNF123, S100A4, S100A8, S100A9, SERPINA3, SERPINC1, SERPING1, SLC2A1, SLC4A1, SNCA, TBCA, TPI1, TTR, TXN, UBAC1, UBB, UBC, USP5, VCL, YOD1

Column: PMIC-21-2000279-s005.xlsx-List_of_DAPs-Unnamed_14
Genes (41): ALB, APOC1, APOM, C2, C6, C9, CFB, CFP, CLEC3B, CPN1, CRP, F5, FN1, GPLD1, HABP2, HP, HRG, IGFBP3, IGFBP5, ITIH2, ITIH3, ITIH4, LBP, LCP1, LRG1, LUM, MAN1A1, OAF, ORM1, ORM2, PGLYRP2, RBP4, SAA1, SAA2, SAA4, SERPINA10, SERPINA3, SERPINA4, SERPING1, TF, VWF

Column: PMIC-21-2000279-s005.xlsx-List_of_DAPs-Unnamed_15
Genes (142): ABCF1, ACP3, ADCY9, ADIPOQ, AHSG, ALB, ALDOB, ANG, APOA1, APOA4, APOF, APOL1, APOM, ASH1L, B2M, C9, CCDC7, CD14, CD163, CDHR2, CETP, CFB, CFD, CFHR2, CFP, CLEC3B, CNDP1, COL12A1, CORO1A, CPN1, CRISP3, CRP, CSF1R, CST3, CTRB2, CTSG, DEFA1, DEFA3, EIF5B, ENPP2, F12, F13A1, F13B, F7, F9, FETUB, FGA, FN1, GGH, GP1BA, GPLD1, GSN, H2AC11, H2AC12, H2AC14, H2AC18, H2AC20, H2AC25, H2AC4, H2AC6, H2AC7, H2AJ, HERC2, HPX, HRG, HSP90B1, HSPA5, IFT81, IGFALS, IGFBP3, IL33R, ITIH1, ITIH2, ITIH3, ITIH4, KLKB1, KRT16, LANCL2, LBP, LCAT, LDHA, LGALS3BP, LMAN2, LOC102723407, LRG1, LRP1, LRRIQ4, LTA4H, LTF, LYZ, MASP2, MRC1, NEB, NRAP, OAF, ORM1, PARP9, PCK1, PCOLCE, PF4, PGLYRP2, PIGR, PITPNM2, PLTP, PON1, PPBP, PROZ, PSMA4, PSMA5, PSRC1, PTPRF, RARRES2, RBP4, RNASE1, S100A12, S100A8, S100A9, SAA1, SAA2, SAA4, SAR1A, SELENOP, SERPINA3, SERPINA4, SERPINA5, SERPINA6, SERPINC1, SERPINF1, SERPING1, SFTPB, SHBG, SLK, SON, STOM, TF, THBS1, TIMP1, TTR, UBAP2L, VSIG4, VTN, VWF

Column: PMIC-21-2000279-s005.xlsx-List_of_DAPs-Unnamed_16
Genes (28): A1BG, ACTB, ACTG1, ALB, APOA1, APOC1, C1R, C1S, C8A, CD14, CFB, CFH, CFI, CRP, FGA, FGB, FGG, GSN, HP, ITIH3, ITIH4, LBP, LGALS3BP, LRG1, SAA1, SAA2, SERPINA10, TF

Column: PMIC-21-2000279-s005.xlsx-List_of_DAPs-Unnamed_18
Genes (306): ABHD14B, ACP2, ACP3, ACTG1, ACVR1B, ACY1, AGA, AGRN, ALDOB, AMBP, AMY1A, AMY2A, ANGPTL2, APOA1, APOA4, APOC3, APOD, APOE, APP, AQP1, ARHGDIA, ARHGEF10L, ATAD2, ATOX1, ATRN, AXL, AZGP1, B2M, BANF1, BASP1, BCAM, BHMT, BID, BIN1, BOLA2, BROX, BTD, BTN2A2, C1RL, C3, C4A, C4B, C5orf15, C6orf120, C7, CA1, CADM3, CADM4, CALR, CAST, CD248, CD27, CD44, CD55, CD59, CD9, CD99L2, CDC42, CDH11, CDH13, CEL, CFI, CHGB, CHL1, CHMP2A, CILP2, CLEC3B, CLEC4G, CLIC1, CNDP2, CNTN1, COL12A1, COL15A1, COL1A1, COL1A2, COL4A2, COL6A1, COL6A3, COLEC12, COMP, COTL1, CP, CPE, CPM, CPN2, CPNE3, CREB3L3, CRK, CSF1, CSPG4, CSTB, CTBS, CTSB, CUBN, DDR2, DEFB1, DMBT1, DNASE1, DNASE2, DPEP1, DPP4, DPP7, EFEMP1, EFEMP2, EGF, ENDOD1, ENOPH1, EPHA7, EPS8, EZR, F11R, FABP1, FABP3, FAM174A, FBLN5, FBN1, FGA, FGB, FKBP1A, FOLR1, GAA, GAS1, GCHFR, GFRA1, GGCT, GGH, GGT1, GLB1, GMFB, GNB1, GNS, GOLIM4, GOLM1, GP6, GPRC5A, GPRC5B, GPRC5C, GRN, GSTA2, GUCA2B, H1-5, HAVCR2, HEBP2, HEG1, HMCN1, HP, HPX, HRC, HRG, HSP90B1, HSPA8, HSPG2, HYOU1, ICAM1, ICOSLG, IFT25, IGF2, IGFBP2, IGFBP7, IGLL1, IGLL5, IGSF8, IL18BP, IL6ST, IST1, ITGA7, IVL, JCHAIN, KIRREL1, KLK1, KNG1, LAIR1, LAMP1, LASP1, LDHB, LGALS3BP, LMAN2, LMNA, LRG1, LRP1, LRP2, LTBP1, LTBP2, LTBP4, LY6D, LYPD2, MADCAM1, MAN1A1, MARCKS, MARCKSL1, MASP2, MELTF, MGAM, MIEN1, MME, MMP7, MMRN1, MMRN2, MSN, MXRA8, MYDGF, NAGLU, NAPSA, NECTIN2, NECTIN3, NECTIN4, NEU1, NHERF1, NPC2, NSFL1C, NUDT1, NUTF2, OLR1, ORM1, OSCAR, PAPPA2, PARK7, PCDH1, PCDHGC3, PCOLCE, PCSK1N, PEBP1, PENK, PFN1, PGK1, PGLS, PGLYRP1, PGLYRP2, PGRMC1, PI16, PIGR, PIK3IP1, PIP, PLAU, PLIN3, PPIA, PPIC, PRCP, PRNP, PROZ, PRSS8, PSAP, PTGDS, PTPRN, PVR, RBP4, REG1A, RNASE2, ROBO4, RTN4, RTN4RL2, S100A8, SCIN, SCRN2, SDC1, SDCBP, SECTM1, SERPINA1, SERPINA5, SERPINA6, SERPINA7, SERPINC1, SERPIND1, SERPING1, SH3BGRL, SH3BGRL3, SHISA5, SIAE, SLURP1, SLURP2, SMIM24, SOD1, SOD3, SPARCL1, SPINK1, SPINT1, SPINT2, SPP1, SULF2, TF, TFF3, THBS4, THY1, TNC, TNFRSF14, TNXB, TPD52L2, TPI1, TTN, TTR, TWSG1, TXNDC17, UBA52, UCHL3, UMOD, VAMP2, VASN, VAT1, VCAM1, VTN, XYLT1, YBX3, YIPF3, YWHAE, YWHAZ, ZG16B

Column: PMIC-21-2000279-s005.xlsx-List_of_DAPs-Unnamed_20
Genes (15): AZU1, CP, CTSG, ELANE, ENO2, GJD2, H3-4, HPX, IGK, MPO, PRTN3, TCN1, TKT, TUBA1C, VTN
